Paper: PMC10068720
Gene lists read by software from the paper's tables and supplementary files (Rummagene). Names were converted to human gene symbols, whatever the organism studied; row order is not kept.

Column: 10020_2023_643_MOESM3_ESM.docx-0-Target
Caption: USA according to the manufacturer’s instructions. The primer sequences are provided in Additional file **3**  Additional file 3: Table S3. Sequence information on siRNA and primers
Genes (13): ACTB, ALKBH5, CBFB, CTLA4, FTO, GAPDH, HK2, METTL14, METTL3, NFATC2, SLC7A11, TNFRSF18, TREML2
